Paper: PMC10213596 (part 3 of 4)
Gene lists read by software from the paper's tables and supplementary files (Rummagene). Names were converted to human gene symbols, whatever the organism studied; row order is not kept.

Column: 277_2023_5284_MOESM9_ESM.csv--rowname; 277_2023_5284_MOESM9_ESM.csv--geneId
Caption: shown in Fig. 4B. A total of 2252 genes are differentially expressed, of which 1**3**  The upregulated and downregulated genes in PMF compared to NBM. (CSV 725 kb)
Genes (1835): PIGV COL6A3 DDR2 MTA1 PPIL4 VIRMA TRAF4 TOMM22 IL27 RNASEL SYN1 TIFA LARP4B PHF23 CHST11 SLC46A3 GNA15 MEI1 CSTF1 N4BP3 LUM LRP10 ATF4 CEP89 MTURN WDFY4 CHADL LANCL2 C1QC GUCY1B1 PARP12 PLCH1 ALPL SCD MYPOP GNG12 SNX18 CTNNB1 FTH1 BABAM2 DDX10 CALHM5 REM2 FOSL2 CCDC3 RPL7 CNDP2 OLFML2B FAM78A FAM8A1 IFIT1 GP6 MRPS24 SERTAD2 MYCL SLC68A1 C9orf72 DNAAF1 C1QTNF12 C6orf120 RPL34 COL3A1 TXNL4B DSC2 CCDC88B SLC2A3 NLRP3 ACKR3 BTF3 P2RY6 PARP6 TBKBP1 HIF1A NINJ1 MFAP4 SLC35A5 TBC1D2B APOL4 GNS WASF1 NCK2 MMD ZBTB9 ARPC4-TTLL3 HAPLN3 SRCAP NOP53 RPL13A NYNRIN NME2 TNFSF8 BBS10 VCAM1 USE1 GUCY1A1 PES1 JAK2 DYNLT4 SOCS1 EBI3 FTSJ1 KLHL42 KRT19 TMT1B SLC7A5 PCNX4 TMEM60 LY6G6F FAM111A TES MEF2D USP54 SLC20A1 CD5L OLFM4 RPS6 PRG2 ISOC2 CXCR1 KIZ CDH11 MINDY1 TSPAN18 PARP4 FCER2 NR1D1 ZNF696 NFKBID LCN8 FAM47E-STBD1 PAQR8 FOS G0S2 ITGA2B CALD1 PROS1 ZFP36L2 AGPAT4 SFXN5 CYB5A CEL AMZ1 TLR6 N4BP2L1 TIFAB PIP4K2C MALT1 C6orf62 ESM1 DPH1 SPOCD1 RALY ATP6V1A SRA1 PNMA8B IFI35 EZR CFAP45 TSLIG3A IL17RA ENHO RGS2 SELP PSTPIP2 TMTC2 PIGM ADD3 DR1 CCDC80 ZNF398 IL15RA GLMN SLC35E4 GRAMD1B ASPHD2 HBG2 CDCA4 KLHL9 EXO5 IFITM3 USP3 GOLPH3L EIF2AK3 SUPT6H KLF11 RFK JAK3 PTPRO APOBEC3F NAT9 SDC2 STON2 CRIP2 HOXA1 MOSPD2 ARMC1 TASL PRXL2A HOXB2 SAMD14 UBALD2 EPC1 EPX TPBG STAM2 DHX34 PI3 DLGAP3 HCAR2 C4B BPNT1 RARG TMT1A RGL1 MYO1E DUSP3 CACNA1E KREMEN1 LGALS9 SOWAHD DENND4A ATP8B4 NDUFAF2 CD40LG GK5 ERAP1 SERPINE1 GADD45B SLC33A1 CLC EMC2 SLC45A4 RAP1GAP FYRD1 RAB6B IDO1 RPL41 CHD1 IFIT5 CLMB BIN1 ANXA2R HHIP SNAPC1 PDE5A SUCNR1 TSC22D3 IRAG1 NDRG1 RNF125 MYOF RELL1 AARS1 CMTM5 CTNNBL1 NRN1 CDKL1 SMG8 ATP1B3 ADCY6 HOXB4 ISL2 ZNF563 TC2N ZNF285 DHRS9 GBP3 RPS21 DUS3L MYCT1 ATP1B1 IL2RG ARRDC2 ALDH3A2 RPL22 SCIMP RBPMS2 NFE2 ARHGAP42 RHOBTB1 ZNF598 SLC15A4 ASB7 PIEZO1 NAP1L1 AVPI1 RPL32 GGT5 USP6NL PPP1R3B SIGLEC1 DPY19L3 KIRREL1 CARD19 GCA RBFOX2 AMIGO2 NPIPB11 TRAF1 NSG1 WDR5B EPHB6 PPP3R1 SHB THBS4 RUNX1T1 CLEC9A SORL1 ACER2 MGLL ERMN ID3 TMEM26 IGF2 PNPO ARHGAP18 CSTF2T RPLP2 SLC6A4 SLC8A3 KLF2 FAM168A RFT1 CASP9 STAT3 MCF2L2 PRSS33 IRAG2 ATP5F1D MOAP1 LIPA SLC31A1 AASDHPPT DOK6 SGSM2 MTG1 ELAC2 SAMD9 GP2 RPL24 LPCAT1 ZNF175 KY WASF3 ARHGEF17 MFSD2B CHST2 GPBP1 MRPL18 LRP12 RFC2 CAVIN2 LEPROTL1 FIZ1 PDLIM1 SAMSN1 RABGGTB PEX3 PNPLA8 MRNIP EPSTI1 TBL1XR1 FAM20A UBE2V1 WFS1 ADCY3 BTBD19 TRIM34 MYO7B APOL6 APOA2 SLAMF7 JAM3 INTS6L RHOB EFHC2 NR1D2 RAPGEF5 EXOC3L1 HYAL2 TMTC1 PNMA1 PDIA3 VAPA CTU2 ZNF436 MTARC2 CROT STOM TUBB1 DDX54 TREML1 UBE4A SPARC P2RY14 RPS27A CHPF RHEBL1 SETD6 FUCA1 SCRN1 KCNN3 RPL36A-HNRNPH2 ELAPOR1 MAP4K3 RERE B4GALNT3 CCDC121 RPL13 JADE1 NMI SULF2 IRF8 FRS3 SLC38A12 CGAS CALHM6 NDEL1 CDHR5 RPS16 GBP4 PITPNC1 WTAP KCNMA1 PARP3 MGAM2 LYAR PRKAR2B SMC1A GALNT3 SMPD4 FYB1 MPZL2 GRIN3A TMEM268 FMNL1 ANKRD33B HNRNPD ABLIM1 TNFAIP3 DHX9 IRAK2 TMEM163 WNT11 SEPTIN8 C2CD2L HSPA9 ITGB3 KAT6A CACFD1 PLA2G15 SFT2D2 ARPP21 OPLAH SH3BP5L PPBP VEGFC FAM114A2 GRAP2 VIM ENDOD1 LMF1 PSMA5 OAS1 UIMC1 ASTL ZFYVE26 PPA1 GNA13 TESPA1 APOE DCXR SF3B1 THEM6 MT1X ANKRD13B PSD SIDT1 HS6ST1 RPL5 CPSF1 PRUNE1 TJP2 OR2W3 BATF2 C1QB TPT1 SMTNL1 FOXN2 KRT10 DCLRE1B RALB FCHO2 MAPK1IP1L RPL10 PRKG1 ZDHHC19 LINS1 SLC37A1 SEMA3F ARL4C CYP2R1 HCAR3 TXNDC11 APOM PFKFB2 ACAP3 RPS23 CD180 PPP4R2 AIM2 PDCD1LG2 CARD6 SEC14L5 TMEM273 ZFP42 ZNF335 PLAUR ABI3 MEGF11 ACTN1 DTWD1 RPL6 SECTM1 DTNBP1 IFIH1 C2 TBC1D13 TIPE2 ACP2 RPL18A CISH OLFM1 S100A10 ROPN1L FJX1 ELL3 SPAG9 PLA2G4C PLCXD2 CREBL2 HEY1 SIGLEC11 NIBAN2 IPMK C6orf89 XKR8 LOC124904411 PPEF2 KLHL6 ZKSCAN4 HAS1 PSEN2 NRSN2 MIB2 ITGA7 RPS2 TMCC3 ITGA9 JMJD8 CCDC9 TMEM140 PPP1R17 MTHFD2 ZNF576 FAM133B CFAP20 RGP1 SLC35D3 PIM1 ETS2 CMKLR1 DAPP1 TNFSF4 PTPRJ GLRX GSTM3 SFPQ ECSIT NTNG2 ANKRD33 LMTK2 RTP5 BRSK1 PTGER4 ALOX15 BCL2L1 PLAC8 AREG FBXL4 GJB2 MUC1 MMEL1 HRH2 MANSC1 TMEM229B ZSWIM6 MSC CEACAM3 SNX32 XAF1 TRIM9 CLEC20A PRR14L SLC6A12 CNOT7 DDN TDRKH RPL8 CMTM1 PLCB4 PYGO2 RPLP0 ZNF300 NLN CYTIP MARCHF1 SNX11 IRGQ CTDSP1 KALRN LIPN TMEM177 COX18 PLAAT4 CAPN2 SEC24B BOD1L1 ANKRD22 MELTF IPO8 MMP25 ABHD2 CLCF1 ZNF469 PCNX2 CSF2RB SLC25A13 MICA CCL25 TRIM66 CEP95 C1RL DCK ORC4 MAP4K1 ANGEL1 RPL23A PTX3 F2RL1 CEBPA OLFML3 GPR183 VEGFA FAAH CD209 COL18A1 HLA-DPB1 CNN2 MBOAT2 GP5 LMNB1 YBX1 PRTFDC1 H2BC4 CSNK1E SLC2A5 RPS5 TRIM69 PLA2G4A CREM MAP4K4 FLT1 POC5 IVNS1ABP C16orf54 BCL9L MAPK14 IDH1 MTMR4 MCRIP2 BTN3A2 ADORA2A TRIM21 DPP7 LGALS3 DOK4 CABP4 MYG1 GNPDA1 IFIT2 CYP2U1 CARF EGLN3 PCSK6 PRG3 PLIN4 HBE1 BIK CSGALNACT1 NDFIP1 IFITM10 C11orf71 C3orf80 SPIC TRAF2 TAMALIN HFE PRDM1 ATP10D NIPAL4 PTPA EFNB2 RRAD MRPS23 TMEM184C PEX12 DUSP4 ZNF668 MME NRARP MAF CDK16 HERC4 LMBRD2 EEIG2 SMIM14 SLC1A5 CD99 ZNF511 C1QA NHLRC3 EGR3 STX4 TTC5 DUSP8 TGFB1I1 CEP19 SCN1B GET1 RBM19 JOSD1 RAPH1 CXCL16 HSPBAP1 NAV1 RUNX3 NIBAN1 ARL1 AGO2 TPRG1 DDX43 MYO10 CCR2 SYCE1L TDRP RPL30 FCGR3A SPARCL1 NR4A3 MCTP2 REXO1 CRIP1 SMCR8 ERI1 AKAP9 RPL21 SLC25A30 CXCL9 HAP1 HOXA10 GRAMD2A C3orf52 TOM1L1 EEPD1 EGR2 FLNA TUBB6 TRAFD1 TM2D2 KCTD15 FKBP9 SNW1 TBC1D12 CDKN1B MRPL35 INKA1 MT1E BBS9 CYB561 QRICH1 TMA7B MIEF1 RYBP GYG1 CCDC117 CTSC SRSF3 RPL37 NR1I3 L3HYPDH FCGR1A PLEKHO1 LOXL1 PDCL3 TLE3 LAP3 ATG4B ZC3H12A SAMD9L RIGI COG8 EHD3 RBP7 EIF2D ZNF93 RYR2 GSPT2 SIAE GALM CTDSP2 FRRS1 CNTF NHSL3 EEF1A1 KMT2E PRR5L WIPF2 CFH IGFBP2 VSIG4 XIRP2 JKAMP PCK2 USP16 ACTR3B SPSB4 FAM241A VOPP1 TNFRSF10C SLC40A1 RPS18 IL18BP MEIS1 CD84 IL18R1 HNRNPA3 C17orf58 RNF34 WSB1 PEAK3 PLOD2 RPS8 ZFP90 VPS26A HOXB3 FZD5 ADAM22 GP1BA FERRY3 MYH10 PSRC1 CASK TSPAN9 LYPD5 CSTF3 SAMHD1 BAK1 RNF111 NABP1 GTPBP6 FKBP5 NTRK1 PTPDC1 HES1 LPGAT1 FCER1A DUS1L NEDD9 CIITA PLXNA4 PARP8 CD83 PDGFB GPCPD1 GNG10 FLVCR2 IL12RB1 ZSCAN25 HTR2A RPS11 ST3GAL5 ANKRD13A TBC1D23 CDKN1C EMILIN1 HORMAD1 VEPH1 TIGD2 MAP3K21 TMEM92 FMO5 ZER1 CHMP1B PDE3A RASD2 CAMSAP1 NCOA7 MAPK7 CCNI2 ITGB5 CXCR2 BDNF FADS3 GLIS3 ZNF217 ATG2A VCPIP1 IKZF2 MT1G TPPP3 SEC31A BAG6 USP36 CD82 TSPAN14 PPARD BTN2A2 AMACR MARCKSL1 PEAR1 TIAM2 WDR59 SNX12 CLEC2L DNAJC24 TLR7 GM2A F2R MAP3K10 VPS4B EGFL7 LGALS1 CAMK1G SEPHS2 DNAJC2 TRIM58 SERPINH1 PHYH DPYSL2 MFAP3 RMI1 CHSY3 DNMBP LIMK1 DOCK6 IL1B CDC37 PRRT2 UBR3 CDC14B ZNF331 CASP5 KLHDC8B IFT70A TRIM35 RNF168 ENPP2 MALL PTGES ODAPH PLCB1 SMCO4 CLDN7 FOLR2 AFF2 KCTD14 EOLA2 FGFRL1 PJVK ZNF792 ZEB2 ORC2 RAB20 GNA12 CASP10 ATP6V1B2 CYB5D1 LTC4S EXOC3L4 GTF3A ITPR2 PTS IRF2 STAT1 POMGNT2 SERINC2 MB21D2 ATP9A USP7 HERC5 CDKN1A IL1R1 NGDN FKBP2 RABGEF1 IL5RA LGALS3BP RPS3 RPL11 VRK2 UNC5B CD177 ZNF526 CRLF2 A2M CTNS C12orf75 TRNP1 YBX3 RMI2 PRR7 NFKB2 CD86 CPNE7 CSDE1 RRAGC POLRMT TXN CLDN5 APOL3 HBG1 INPP1 GGA1 MAT2B HLA-DPA1 MVB12B GABARAPL1 DTX3L CD72 GART PF4 GP9 ELOVL7 COL24A1 NDUFAF5 RNMT IL36R BTG1 TRPC6 BRD3 BGN NOP2 SLPI POFUT3 PAK2 ESR1 VWF NRP1 SEMA4G TRIM46 STBD1 MAPK6 ATP13A3 LUC7L EIPR1 RNF19B ACRBP ZNF691 PLPPR3 HIF1AN ZBTB2 GLDN HLA-DOA AMPD2 IFT88 HDC SLC35C1 SMURF2 NSA2 TMEM8B ANKFY1 ERLIN2 GRIN2C PNRC1 KRAS ITGAD PRUNE2 HES4 SCO1 HHEX DMXL1 FEM1C RPL18 PLXNB3 PLPP6 SNRK GJA1 KIAA0319 MEIKIN CUL7 FUNDC1 GNAZ LYPD3 OLA1 NDUFS8 PTTG1IP PPP1R3D CSNK1A1L PROM1 CAPZA2 STRAP TIMP3 TRIM22 TMEM121B TIMP1 RIPOR3 CFB C1GALT1C1 SPX KBTBD7 FNBP1L EHD1 GPR65 PACSIN3 OGFOD1 POLR3D ZNF557 CD38 NSRP1 SDC3 ANPEP CRISPLD1 NOCT MYH11 NSF RHOBTB2 IGF2R IL21R SEPTIN4 MPL GPR141 AMER1 IL23A SARM1 MAPRE3 PSME2 HSD17B1 TIAM1 RACK1 HAMP WNT5B ADO APOC1 PSME4 PDE2A FRMD7 GBP7 C21orf91 CFDP1 SMO ALPK1 YPEL2 CHRDL1 GTF2F1 CD96 TGM2 CCDC88A GALR2 EPHB1 ARHGAP6 RTL10 SEPTIN5 SP140 ZNF302 CAV2 PEX11G VPS35 DOT1L ACADVL ICMT RPL9 ZDHHC18 KIAA0040 BAIAP2 CASTOR1 HRH4 HIC1 SLC35B2 PHOSPHO1 PPARGC1B TP53RK COL10A1 ABHD17C LURAP1L TTI2 RBKS RPRD1A H2AC6 PLXNC1 STAT2 ZBTB34 AHCYL1 TMEM87B PPCDC SH3TC1 PFDN1 CACNA1A BMP6 RPL7A PLP2 ZMIZ1 SYAP1 DNM3 NLRC5 KLHDC7B RPL23 WFDC1 NIPAL2 LIF ITGA2 ZBTB37 KAZN ABHD10 CTSK ERLIN1 HNRNPDL MAP1A PTCRA TMEM40 RWDD2B KCNT2 MGME1 ITGA6 PDCD11 CTDSPL PGBD2 SPATA9 HSPA8 ARMC5 BEX1 PLEKHA5 KDM3B DCTN2 MT1M WDR43 HAUS8 SORT1 H1-4 GALNT12 DUSP7 CIZ1 MMP14 RPL17 EPS8L1 MRPS18B CHMP5 PDCD5 LY6G5B SRRM1 PRDM8 RPL19 H6PD RILPL2 SMARCB1 P2RX7 RB1 EHHADH GMEB2 EGF PDE4DIP OSGEP EEF1A2 LAT ZNF764 ATG3 RNF152 BLTP2 CCNJL GIMAP8 KCNN4 DLC1 HELQ NT5C3A TCOF1 ASCL2 FLNC SNED1 PAF1 DNLZ UBXN1 RARRES2 CTTN ASTE1 PDGFA LASP1 BMAL2 TLR10 FMNL3 TATDN3 PSMC2 TXLNB SLAMF8 FSTL1 PRKCQ GATA2 SIGIRR ING3 UNC119B SH3BP5 RBBP8 MGAM HMGN3 KCTD12 FCGR3B COL9A2 NHERF1 GAS6 TP53INP1 UTP3 LPAR5 GATM MMRN1 AEN SP110 PLSCR4 WARS1 GBP1 SPHK2 MPIG6B LAMB3 TUBA8 ZNF888 CLIC2 BBS12 TNFSF10 LSP1 APOBEC3C IER2 LILRB1 METRNL GALNT14 DIPK2A STUM TPM1 RAB5B IQGAP2 EIF2A VPS33A ZFAND4 MT1F SERPINE2 SLC16A6 GIPC3 UBE2Z DBP FRAT2 AMD1 USP11 ESAM ZNF770 RPS14 SMAD6 RGMA CBL SERPING1 ASAP2 CHST12 BTG2 ARHGEF3 NFE2L1 GSKIP APOL2 EEF2 GP1BB KCNJ10 SYF2 MMP17 DKK2 SNX19 SLC46A1 MMP15 CD81 VAMP5 CBR1 SNX6 RBM39 LBP ATAD3B AXL RHBDD3 GIMAP6 RHOBTB3 TMEM37 RNASE1 SIGLEC16 RBM12B RAB13 EGR4 ANXA3 NOTCH3 ADAR CRKL RAB8A FBXO34 SLC35E2B FAM153A MFAP3L JMJD1C TLR9 ETV7 SERPINB2 ZRANB1 PDE4B SPRY2 RHBDD1 DDX56 B4GALT1 CXXC5 H2BC18 C1R ARID5B JPT1 GTF2A1 C18orf21 TTI1 DAB2 IGFBP4 RPS27 CDHR1 POLR1F SEMA3G LYSMD2 SETD1B LAG3 MED12L DHCR24 CPAMD8 CHRNA2 SLFN14 ETV3 ELF2 DLL1 MYLK FUS TGM3 LHX4 TAF1A SRP14 LTBP1 NUB1 TRIM33 BACE1 IGSF9B GCSAML CCR3 GNL2 FAM50A TNFRSF11A CST7 SETD1A SH3KBP1 SLC31A2 NANOS1 POLR1C PARP9 KLHL25 FBL FMNL2 GIMAP5 NAB1 SIAH1 UBE2L6 JADE2 KIFC3 LILRB5 PHACTR1 DDX41 DCPH1 AQP10 PANK2 HIP1 DDIAS IDH3B SLA2 CHRNE NBR1 GIMAP7 SLC24A3 SLC1A4 CAST CPNE5 SIRT5 PLAG1 RAB39A MESD CD226 DDIT4 ZNF646 RAB10 RAB27B NCKAP1 USP34 TRIM6 CLU IFITM1 CCR4 DDX27 TKTL1 NCEH1 WDFY1 PABPN1 IGF2BP3 RPL14 PIK3CD ZMYM3 RMND5A CLK1 GJA4 MOB3C RGS3 NR1H3 GPNMB EPG5 LY6G6F-LY6G6D NECAP2 CDS1 TCEAL9 NFE2L2 PLPP3 CETP FBXO6 SHISA9 PLIN2 JCAD MARCHF5 PEDS1 NFKBIA RGS6 CX3CR1 FZD2 NKG7 CYREN APOBR PPP1R15A HP F2RL3 LRRC61 CFHR3 KIF2A SLC22A31 IRAK1 MGAT5 ATP2B1 CROCC2 CD40 UBFD1 H1-2 TMEM63A APOBEC3G TRIR MYH9 PCED1B NFIB ILF3 GASK1B CC2D2A LIAT1 RPS15 ADGRG3 ABCC4 BCL2 HUS1 PARP11 PLD2 AZIN2 TAP1 PRPF40B HECA BTN3A3 ZNF319 OR2B11 SNTB2 PDE7B NOP9 VWA1 RUFY4 LRRN2 CD55 FXR1 IFITM2 LRRFIP1 BAZ2A YJU2 TMEM164 LPIN2 TRA2A MAST4 MN1 H2BC21 GBP5 RPGR PARD3 SLC22A23 PRKAR1A METTL26 PSMB9 SLC38A6 TOGARAM2 TBX3 LIPM LIPH FRMD3 C1orf116 AKAP19 CD274 MRLN ACTC1 TCF25 TEP1 PARP14 CLEC1B WNT6 GPR155 SH3BP4 SERPINB9 FBLN2 CCRL2 MAOB PYROXD1 PRKAG2 MLEC RAB3C GNG11 CUL1 ATAD1 OAS2 RNF213 GSN RPL35 BMI1 RPL10A CHMP4B EGFL6 BRDT TNIK LAPTM4B WDR37 MRFAP1L1 CYB561D1 SLC25A23 CAPG GIMAP4 FCRL6 PDE4D BCORL1 RSL1D1 MYL9 OXSR1 RALGAPA1 C9orf78 ENDOV CLN5 CD300LB HSD3B7 GOSR2 NGFR LOC400499 CCDC157 TCAF1 RPL3 PLCD3 CYTH3 JPH4 ARGLU1 RPL4 TRIM40 PFKP MRPS16 FGD4 CCNG2 KMO KMT2D PQBP1 H2BC5 PF4V1 NDST1 SLC7A6OS TEX9 KLHL12 ALOX12 C17orf107 SMARCA4 LRRC4 PIEZO2 DCAF12 SPATA13 PSMA4 CASP7 NLK EPB41 FRY MAX EMD FARP2 TMEM86A OTOF THBS1 PHLDA1 NAF1 CFAP161 EEF1G TRANK1 PEMT TLR8 PTGER3 SLC45A3 NFIX TRPV4 FAXDC2 ADAM8 VPS26C CCL22 CXCL10 MRPL42 ZNF512 DICER1 CXCR4 TUSC3 YWHAH BCL3 GFPT1 MOB1A ARL6IP4 EGR1 SACK1G MS4A2 BRF1 DKK1 NUDCD3 PRPS2 SLC49A4 SNAI1 LRRC32 LGALSL TGIF1 TRIM71 NAT14 TMEM88 ZBTB10 GPR55 ARHGAP25 APOL1 AP5M1 DENND2D FHL1 DEGS2 DDB2 CUL5 MED20 PCYT1B P2RY13 ZNF473 CEPT1 TUBGCP2 TLR1 TUBA1A YIPF4 TAF1D CBS SH3BGRL2 SLC8A1 ZNF510 PSMB8 TMPRSS3 ACTR3 FGD2 CLCN3 ALAS1 ISLR RPL26 SLC9D1 ICOSLG KCNJ15 APBA2 TMPRSS4 MS4A3 BEX3 IL2RA EME2 P2RY12 ARMCX3 GMEB1 DCHS1 PRKAB1 CXCL12 ZNF619 GFI1 PRKAB2 FANCA NSMF TMEM33 MFSD2A FAM110B PTGFR GCNT1 NPIPA7 TTC9C IL1A PKHD1L1 RGL4 EREG SALL2 TRIM14 PDE4A CIBAR1 ADRA2A ZMYM1 AQR JDP2 MYEOV HIVEP1 TMEM106A APBB3 RTP4 MPHOSPH6 KTN1 DDO ABLIM3 LANCL3 IFI27 IFIT3 ACTR3C SEC62 LY75-CD302

Column: 277_2023_5284_MOESM9_ESM.csv--geneName
Caption: shown in Fig. 4B. A total of 2252 genes are differentially expressed, of which 1**3**  The upregulated and downregulated genes in PMF compared to NBM. (CSV 725 kb)
Genes (1863): SPIC TMTC2 CHST12 CTNNB1 TUBB1 MGAT5 FIZ1 HES1 HAMP FUCA1 MESD TTI2 PHYH WSB1 NR1D1 CLMB USP6NL DOCK6 CD40LG HBG1 CAPG LCN8 RERE PARD3 GIMAP5 IFIT2 SIGLEC11 C1QC KRT10 CDK16 RAB27B BAZ2A GADD45B WDR37 GNA12 PPBP ZNF93 SEC62 SOWAHD TBC1D23 LBP DCK MELTF PARP11 FXR1 SRRM1 RGP1 MPHOSPH6 HERC4 ABHD2 TOGARAM2 BGN PDCD5 ZNF302 DPYSL2 NFE2L1 SMCR8 CD5L PDCD1LG2 USP7 SNED1 IPMK ETV3 GK5 AGAP9 SLC2A5 PIM1 GIMAP7 EGR1 NBR1 NAF1 SLC35C1 IGF2 ZDHHC19 CEP95 BOD1L1 PCED1B PDCD11 MMP14 SLC68A1 MS4A2 APBB3 ERLIN1 AVPI1 ZNF646 LRP12 MRPS18B H4C5 DOK6 BTG2 TMEM268 MEGF11 CFDP1 CETP PPA1 IRAG2 DNAAF1 RPL18A PLXNC1 LIPH ATP13A3 CUL5 IDO1 MINDY1 PPP1R15A IRAK2 MB21D2 DDR2 LURAP1L SLC1A5 SLC38A12 TMEM164 TMEM121B ABLIM1 TNFSF4 SERPING1 GTPBP6 SMC1A SAMD14 TES TNFSF8 PIGM TBC1D12 GGT5 RPS2 CYB5A SLC35E2B ITGB5 CYREN ATG3 DIPK2A ZNF217 ZNF469 PARP8 TIGD2 NABP1 TNIK CCL3L3 ARPC4-TTLL3 DDX56 KCNN4 SEMA3G OGFOD1 CASTOR1 MALL RAP1GAP PNMA1 TRIM9 MTMR4 SLC35B2 CALHM5 PRKCQ ZBTB37 NHLRC3 WASF3 LGALS9 AMPD2 CCL5 CUL1 SLC8A1 H2AC19 JADE1 OR2W3 LRRC32 SLC25A23 FAM111A DUS1L SLC9D1 RPL23 STAM2 C17orf107 KAT6A SNX18 NDUFS8 SRCAP IFIT3 GJA1 TSLIG3A LMNB1 OLA1 TRIM40 MFAP4 ARPP21 IRAK1 SLC35A5 CDKL1 TPT1 KIAA0040 POFUT3 HNRNPA3 ANXA3 MARCHF1 CXCR1 FAM241A MARCKSL1 GOSR2 MIEF1 BTN3A3 CXCL9 GART HSPA8 PSMA4 MAPRE3 CLC ZER1 SPARCL1 NOP2 SNX32 EPHB6 CACFD1 CYB561 NLN EHHADH ENPP2 ZNF335 CCR3 ITGAD CC2D2A KLHL6 ATG2A CASP10 TDRP SYN1 SNAPC1 ZNF888 ORC2 JAK3 CHPF FAM114A2 RPS14 RPL7 NSA2 PRKAB2 LINS1 RPL9 UBE4A ANXA2R UBFD1 AREG HNRNPD RPL41 C21orf91 APOL2 SLC24A3 BBS10 NSRP1 SEPTIN4 MYH11 SPAG9 GABARAPL1 EEF1A1 BACE1 GUCY1A1 PDGFB CARF CSTF1 ZKSCAN4 PRUNE2 BBS9 STRAP GJA5 ICMT RMI2 APOL6 NATD1 IL36R P2RY13 ADD3 LAMB3 WNT11 AQP10 ANKRD13B AIM2 PLPP6 PDLIM1 TRIM46 NANOS1 SCRN1 MALT1 TMEM163 TUBB6 RILPL2 EGFL6 ALAS1 PPP3R1 CAV2 FAM133B RHOB CCL25 TRIM35 SMO TKTL1 ZBTB2 HHIP GAS6 GP2 NSF NOP53 ECSIT AXL MAP4K3 ZNF557 S100A10 ADRA2B TXNDC11 TRIM21 C17orf58 RPL8 CCDC121 TBL1XR1 H2BC18 CDHR1 MAP4K1 CYP2R1 FOXN2 RAB10 RTP4 FLNC RPL18 PRR14L GCA IER2 ZFYVE26 LANCL2 TBC1D13 HBE1 MAOB STX4 SLC35E4 MAF ZNF511 NDUFAF2 ENHO TNFSF10 RBBP8 CCR2 METTL26 RYBP BLTP2 BMAL2 PTS NLK CGAS ZC3H12A ARHGAP25 SLC49A4 RFC2 GASK1B PIEZO1 MAPK1IP1L RPL23A LUM MS4A3 EPS8L1 LRRN2 ID3 CCL3 MBOAT2 HOXA10 ADCY6 KCNMA1 CHST2 GMEB1 PTTG1IP LYPD8 FARP2 PLAG1 MYO10 ZCCHC3 SPSB4 RBKS NUB1 C1orf116 FERRY3 DPH1 LMTK2 YBX3 ARHGAP6 SIAE HRH4 SNRK RGMA TGM3 CD72 LYPD3 EGR4 TXLNB CPSF1 SLC6A4 RPS8 CCDC88A UBE2V1 CHRNA2 ZNF619 PALM2AKAP2 APOL3 DHX9 GPNMB CREM FAM50A SERTAD2 SYAP1 TUBA8 RASSF5 CBS IFIH1 EXOC3L1 B4GALT1 MT1G NR4A3 C1QA IRGQ CXCL16 ALPL VRK2 SEC31A DUSP4 GLRX YJU2 SFXN5 MT1F RBM19 MT-ATP8 RPL10 GIPC3 CHMP1B HP FBXO6 DUS3L CCDC80 RARG WDR59 UBXN1 ARHGAP42 JPH4 NFIB TRIM6 SERPINB9 PYROXD1 EEF1G NR1D2 EIPR1 SCIMP MYG1 TRIM69 CACNA1E SERPINB2 SMIM14 CNDP2 ATP2B1 KIZ HUS1 NT5C3A EREG PLIN2 ERAP1 RBM8A KCNJ10 NIBAN1 SLAMF7 MAST4 EFHC2 SLPI HIF1AN TLR1 SEMA4G NIPAL4 CPNE5 YIPF4 LIF NGFR PLP2 C6orf89 GNG11 RHBDD3 LY6G5B EEPD1 FKBP2 CD226 PDE4D OLFM1 ARMC5 DDIT4 PLCXD2 PRPS2 MYH10 GBP3 LIAT1 TMEM88 CFAP45 PEX3 HTR2A ZSWIM6 PDE2A MMP15 PRKAR1A CHD1 P2RY12 PJVK RNASEL SERPINE2 FMNL1 ZMIZ1 SLC22A31 N4BP3 PRKAG2 SERPINH1 AGO2 ANKRD13A DNAJC2 TMEM26 MVB12B NINJ1 AASDHPPT MYL9 PRR7 IFI27 TMTC1 IGFBP2 RPL17 RGL1 SAMD9L PAF1 TAP2 DCHS1 DNAJC24 WDR5B CFH SDC3 EGFL7 NEDD9 BTBD19 RPLP0 KIAA0319 WDFY1 TASL CLEC1B RPS5 PCK2 EHD3 LPAR5 RGL4 TSC22D3 RNF34 ENDOV PSEN2 SPATA9 FTSJ1 PLD2 TRIM71 MAP3K21 CXCL12 CASP9 RHOBTB2 SIGLEC1 ASTE1 TMEM63A ASCL2 MT-ND1 PHF23 ZNF319 RBPMS2 HMGN3 BCORL1 TIFA DCTN2 FAM110B DCPH1 NCEH1 THBS4 PFKFB2 SEMA3F IPO8 ARMCX3 EPG5 PSD IFIT1 ZNF331 ING3 CHMP5 MAPK6 SFPQ PSMA5 TCF25 LMBRD2 TIFAB SGSM2 HHEX GBP4 ITGB3 IFT88 RIGI MYPOP SLC38A6 PPARD TMEM33 APOE TTI1 RGS6 NGDN CD40 UIMC1 GATA2 SETD6 METRNL RACK1 FCER2 VPS26A ZRANB1 THEM6 DHCR24 DTWD1 NCKAP1 CIBAR1 KCTD15 TMEM273 ZNF436 HBG2 SIGLEC16 FYRD1 MRPS16 CDC14B PRKAB1 TIPE2 IL2RA FCGR1A DDN PHLDA1 BABAM2 SNX12 POLRMT ADGRG3 ZNF598 CD96 FMNL3 ISL2 SRP14 MFSD2A ERLIN2 ARL1 TCOF1 PTPA LAP3 WIPF2 PACSIN3 ZNF473 OTOF RPLP2 ALPK1 CFAP20 LASP1 PSME2 C1R CD86 ACTR3B SH3KBP1 RNF125 BRSK1 ASTL PLCB4 PLEKHO1 SLC33A1 SLC45A3 NDEL1 USP16 RHEBL1 PLCD3 PDE3A DDX41 PEAK3 NKG7 C3orf80 MYOF RPS27 TC2N FLVCR2 SULF2 MYH9 DNM3 COL6A3 ATAD3B ZFP36L2 TPRG1 APOBR ATP1B1 MN1 MYO7B GBP5 ITPR2 SUPT6H C18orf21 CCL4 SEPTIN8 IL12RB1 GIMAP4 ADRA2A FAM153A LPIN2 NTRK1 TSPAN9 CHRDL1 TLR9 LAT DENND2D DCXR ARRDC2 RPL5 CD82 LRRFIP1 SLC7A6OS SEC14L5 NDRG1 FGD4 CYB561D1 YPEL2 PNPLA8 PNMA8B RPL30 LGALS1 TUSC3 AMACR PQBP1 SRA1 MARCHF5 ARHGEF3 WDR43 SH3BP5L FAXDC2 MED12L TAMALIN KIF2A ATP1B3 GIMAP8 RUNX1T1 RHBDD1 NECAP2 DYNLT4 COG8 FBXO34 TMPRSS4 MMP17 CIITA SAMHD1 RAB6B ARID5B PDE5A MPIG6B PRPF40B ABHD10 CROT VPS4B SMPD4 CEP89 TATDN3 TXNIP SMCO4 TPPP3 CD55 PTPRJ COL9A2 SH3TC1 MAT2B GCNT1 SEPHS2 PTGES MTHFD2 RNF111 KAZN CNN2 SPHK2 EPB41 ATP5F1D LRRC4 SF3B1 TAP1 CEACAM3 PDE4A MFAP3L RNF213 PEX11G CLDN7 ADCY3 SLC25A13 SMG8 GPR141 JCAD RAB5B DHX34 NPIPA7 IKZF2 USP3 FYB1 TMEM37 LRRC61 SHB CXCL10 INTS6L PPP1R17 SLC2A3 USP34 AKAP9 VCAM1 LUC7L TNFRSF10C ITGA2 MAPK7 NFKB2 NRSN2 NPIPB11 RPS23 RPL6 DEGS2 ZNF792 DLL1 IL1B CRISPLD1 PLA2G15 TM2D2 PITPNC1 HAUS8 PNPO SMURF2 DPY19L3 DACH1 C6orf120 TRIM33 POLR1C CRLF2 ZNF668 PLCB1 CRKL IFITM10 C11orf71 ZNF696 TRIM22 PANK2 REM2 TMEM140 EGR3 TTC9C WARS1 SECTM1 PYGO2 FTH1 TRAF2 ETV7 CALHM6 PLA2G4C DR1 JOSD1 CCNI2 DBP TMEM184C ABI3 GOLPH3L DNMBP IQGAP2 FCER1A FCHO2 EIF2A CTDSP1 CRIP1 CDC37 NCOA7 DLC1 CFAP161 KLHDC8B CD84 GALR2 DOK4 TRIM58 SNX11 EPX GSTM3 DDX27 MGAM EPC1 BEX3 KIFC3 AGPAT4 WTAP FLNA SLC6A12 VIM H2AC6 MANSC1 KCTD12 HFE GSKIP RSL1D1 MT-CO2 HAPLN3 VPS26C ARL4C APOL1 PIK3CD UBR3 TOMM22 ACTR3C IRAG1 C1GALT1C1 SDC2 HOXB4 SOCS1 IDH3B RAB13 MYLK POLR3D SLC45A4 JMJD1C DDIAS NCK2 TBC1D7 GIMAP6 RPS16 CFB WNT5B TMT1B GTF3A MTG1 CHRNE TRIM66 HIC1 PARP12 FAM20A DDX10 FRMD7 SPX FUNDC1 MCRIP2 CUL7 TRA2A ENDOD1 DENND4A ZNF398 PLCH1 ANKRD33 PSMB9 ARL6IP4 SMAD6 RPL10A CCL22 EXOC3L2 FRY TCEAL9 BATF2 ACTN1 HECA ADO HOXA1 SARM1 VOPP1 MCTP2 ABCC4 PFKP RBP7 ITGA2B TREML1 ZFP90 PTX3 EEIG2 PDE7B ZMYM3 CTDSPL PTCRA RPS18 CTNS TIAM2 SCD KDM3B GRAMD1B PKHD1L1 MT1X STAT1 DTNBP1 GALNT12 CCNG2 CSGALNACT1 TPM1 RALY SLC35D3 RPS11 CSF2RB GLMN GNG10 CD177 LAG3 RYR2 SPRY2 TMCC3 SMARCB1 VEGFA RPL34 CXCR2 RPRD1A P2RX7 IGF2R NSMF NLRC5 C3orf52 MTA1 FSTL1 RFT1 AARS1 MAP1A OSGEP GRIN3A F2RL3 GJA4 MT-ND6 EPOP HNRNPDL DDO PARP9 PSME4 UTP3 GPR183 GUCY1B1 GP1BA CXCR4 OLFML3 H6PD LGALSL SUCNR1 SYF2 VWA1 WFS1 GNA13 LSP1 INKA1 RUFY4 HLA-DOA ASAP2 TAF1A ALOX12 BPNT1 KCTD14 IRF2 H1-2 CLK1 ODAPH A2M TPBG IRF8 ICOSLG DKK1 CABP4 PIGV KLHL25 LYPD5 ELOVL7 MYCT1 NMI GSN SLC37A1 STOM RMI1 CNOT7 TRIR PRKAR2B C4B IFIT5 ERMN NAV1 CASP7 VAMP5 AMIGO2 P2RY14 DDX43 ATG4B PAQR8 TIAM1 IL5RA POC5 TBC1D2B DICER1 CYTIP ACAP3 SNX6 JAM3 ELF2 TGFB1I1 HELQ FBLN2 RAB8A LIPM PRUNE1 OPLAH APOL4 TRAFD1 GRAMD2A NAT9 ABHD17C ITGA6 H2BC5 NAP1L1 RPL26 GSPT2 CD300LB PNRC1 IL1A HAP1 TAF1D CLCF1 GALNT3 PSMB8 RUNX3 CACNA1A PLA2G4A CTU2 FOLR2 ST3GAL5 SACK1G CDKN1B RNF152 TUBGCP2 LY6G6F RAB39A SLAMF8 CPAMD8 PF4V1 C16orf54 AMER1 PI3 FKBP9 SERINC2 ANPEP FRS3 RPS15 IL15RA DLGAP3 ABLIM3 PRXL2A CDKN1A REXO1 ACRBP NRN1 DDB2 BAIAP2 CLEC20A BAG6 TLR7 NHERF1 DUSP7 HS6ST1 PRR5L RPL35 YBX1 ZBTB10 SH3BP4 MT1M SHISA9 OR2B11 DAB2 SH3BP5 SIAH1 CST7 ZNF300 EMC2 RNF168 L3HYPDH PPEF2 PTGER3 LMF1 NFIX KLF11 CEBPA CLIC2 TSPAN14 ZNF770 RPL13A RFK UNC119B FMNL2 PLPP3 PHOSPHO1 PEX12 PRG2 DSC2 PSRC1 ZNF285 MRPL35 SLC40A1 ARHGEF17 ANKRD22 PEMT CDS1 AQR LHX4 CX3CR1 HLA-DPA1 PLOD2 IL2RG KLF2 NIBAN2 RAPH1 NDFIP1 MMP25 SLC30A4-AS1 TMEM87B CAPZA2 TMPRSS3 MMEL1 KRT19 IGFBP4 TP53INP1 RIPOR3 USE1 CLEC9A GRIN2C PES1 PIP4K2C ZDHHC18 C1QB SPOCD1 H4C15 MRFAP1L1 SYCE1L PCNX2 JKAMP TMEM8B DTX3L PCYT1B SORL1 FAM8A1 PTGFR MTARC2 BRD3 LGALS3 FCGR3B DUSP8 FAM47E-STBD1 TOM1L1 CASP5 CCDC117 POLR1F MEF2D GTF2A1 HOXB3 PLAAT4 CLDN5 JADE2 ACADVL TTC5 WNT6 ZNF175 TDRKH TJP2 C12orf75 C2CD2L ZMYM1 HCAR3 SEC24B SIRT5 KIRREL1 MYCL MPZL2 ELAPOR1 KLHL12 COL18A1 NR1I3 FZD2 UBE2L6 MRLN EHD1 NOTCH3 SAMD9 CD180 F2RL1 PLAC8 N4BP2L1 ATF4 AHCYL1 PRSS33 IGSF9B RABGEF1 MME NUDCD3 COL3A1 C6orf62 NR1H3 KY APOBEC3C TGM2 VPS35 GPR65 GBP1 MUC1 LPCAT1 CTTN ETS2 IL17RA DNLZ CCDC88B FAM168A ROPN1L NFKBIA MED20 TMT1A ZBTB9 PRKG1 GFPT1 SELP PSTPIP2 SALL2 NOP9 TGIF1 CYP2U1 PARP14 SAMSN1 CDHR5 BAK1 CTDSP2 RPS3 SLC46A3 LIPA CARD6 ADORA2A ITGA9 TIMP1 MRNIP ACTC1 TRAF1 RPL14 CSTF3 SLC22A23 FADS3 MYO1E F2R CEL BCL3 JAK2 TMEM106A RHOBTB3 C9orf78 SORT1 HSPA9 ZSCAN25 ADAM22 TMEM86A MRC1 CLN5 GP6 EBI3 TMEM40 PARP4 ZNF510 CCNJL PPARGC1B GCSAML MAP3K10 ASB7 NSG1 DUSP3 ORC4 HSPBAP1 STAT2 SNTB2 USP36 ASPHD2 FANCA RGS3 CRIP2 C2 NLRP3 SETD1A RPL4 WASF1 RABGGTB HAS1 PARP6 PDCL3 RALB FZD5 NIPAL2 GMEB2 ELAC2 DHRS9 CD81 APOM GALNT14 SLC31A1 DKK2 MYEOV JDP2 FRRS1 CTSK ATP9A EMD NOCT RMND5A FJX1 IFI35 CXXC5 MAP4K4 BBS12 MTURN GNA15 VPS33A PCNX4 APOBEC3G IFITM1 RBFOX2 LIPN SLA2 FUS CMTM1 ZNF526 VIRMA IGF2BP3 HDC IFITM3 DOT1L IL23A EMILIN1 CHSY3 TEP1 ZNF691 MRPS24 TMEM177 TRIM14 MMRN1 IL18BP PRRT2 APBA2 KLHDC7B STUM ZNF512 KREMEN1 SLC1A4 MGLL DPP7 ELL3 VCPIP1 FMO5 CLEC2L KBTBD7 KMT2D UBALD2 TMEM92 CD274 ARGLU1 PABPN1 SLC8A3 GPBP1 NRARP EGF TEX9 ADAM8 BCL2L1 PLPPR3 RNMT RB1 FAAH PLXNA4 GLIS3 PLAUR ISLR SP140 RPL13 FGD2 SIDT1 ITGA7 CCRL2 DCLRE1B AFF2 FEM1C LEPROTL1 FCRL6 EPSTI1 CBL RPS6 CISH GNPDA1 CARD19 HCAR2 SERPINE1 GP1BB HOXB2 SNX19 IL1R1 HSD3B7 AMD1 PHACTR1 MGME1 ERI1 ANGEL1 PDE4DIP RALGAPA1 SCN1B APOC1 HIP1 TSPAN18 ILF3 TLR8 EXOC3L4 TRAF4 ANKFY1 CD83 NDST1 FBXL4 RRAD GPR55 COX18 SP110 PIEZO2 CSTF2T HYAL2 EEF1A2 EIF2AK3 NTNG2 LRP10 IQCJ-SCHIP1 CAST ATP6V1A NDUFAF5 DAPP1 FRMD3 G0S2 STAT3 TRIM34 CHADL IFT70A GATM CHST11 SNW1 ARMC1 KMO RPL3 JMJD8 INPP1 ZNF576 PROS1 ZFAND4 CAMSAP1 KCNJ15 CCL4L1 ACP2 LILRB5 TNFAIP3 CEP19 RAPGEF5 BTN3A2 LARP4B FOSL2 C9orf72 MFSD2B HORMAD1 C1RL RWDD2B MRPL18 LYSMD2 PCSK6 FCGR3A PPP1R3B AMZ1 PDE4B ZNF563 EOLA2 PFDN1 P2RY6 CFHR3 DMXL1 GLDN ZNF764 GP5 RPL24 SLC15A4 TRPC6 VEPH1 WDFY4 CDCA4 QRICH1 TBX3 THBS1 CD209 GPR155 AP5M1 ADAR EGLN3 LYAR EME2 FNBP1L YWHAH GNAZ RPS21 RRAGC PRDM1 SLC25A30 TBKBP1 LIMK1 PTPDC1 ZFP42 SLC16A6 APOBEC3F PLIN4 NME1-NME2 RPL7A PEAR1 CLCN3 LTC4S GNG12 UBE2Z IFITM2 MLEC ATP10D HSD17B1 MT-ATP6 SNAI1 TLR6 KLHL42 BTG1 ACER2 MOSPD2 APOA2 IL27 PRR33 PTPRO GRAP2 KALRN UNC5B BMI1 PDIA3 NHSL3 VEGFC LY75-CD302 RPS27A DDX54 SH3BGRL2 LPGAT1 GBP7 PARP3 RTL10 GP9 FRAT2 EFNB2 BIN1 ATAD1 PTGER4 PROM1 PRDM8 FGFRL1 MCF2L2 CBR1 GALM CLU KCNT2 RPGR GPCPD1 RPL11 RASD2 KTN1 CNTF PRTFDC1 PLEKHA5 GJB2 CDH11 RARRES2 CYB5D1 RPL37 PLXNB3 TP53RK GM2A ALDH3A2 SETD1B TLE3 ANKRD33B TXN ACTR3 OAS1 MRPS23 LTB4R2 CCR4 RNASE1 HES4 FBL MRPL42 GYG1 CCDC3 CTNNBL1 FAM78A TRANK1 ARHGAP18 KMT2E BCL2 TLR10 OAS2 SLC31A2 HIVEP1 KCNN3 SIGIRR RPL21 CALD1 SLFN14 ESAM CDKN1C MEI1 CAMK1G SFT2D2 SLC46A1 SMARCA4 NBPF12 MSC TMEM229B CPNE7 B4GALNT3 CAPN2 EPHB1 TMEM60 GFI1 NYNRIN PPP1R3D RELL1 SLC20A1 HRH2 LAPTM4B NFE2 TNFRSF11A MPL CYTH3 TUBA1A RAB3C CSNK1E IDH1 STON2 PRG3 ATP8B4 CCDC9 VWF RPL32 AKAP19 DCAF12 CCL3L1 ESM1 ZBTB34 COL10A1 PRAG1 VAPA EEF2 MEIS1 CAVIN2 ATP6V1B2 H1-4 BDNF GNL2 BRDT BEX1 IL21R JPT1 PEDS1 ISOC2 MOB3C OLFML2B CMKLR1 BIK TXNL4B ESR1 AEN POMGNT2 BTF3 PPIL4 RBM39 ACKR3 TRNP1 SEPTIN5 H2BC21 NAT14 RBM12B TCAF1 PGBD2 EZR LOXL1 LANCL3 SPARC MFAP3 GNS NRP1 NFE2L2 OXSR1 CD38 CTSC MAPK14 PSMC2 RNF19B COL24A1 HIF1A CMTM5 RGS2 HEY1 TRPV4 PPP4R2 HLA-DPB1 FHL1 XAF1 LILRB1 TESPA1 SRSF3 SMTNL1 PLSCR4 RPL19 SCO1 MMD EGR2 CCDC157 USP11 MIB2 SPATA13 HERC5 MOB1A TIMP3 XIRP2 CEPT1 NFKBID CASK KRAS WFDC1 USP54 FKBP5 BCL9L ZEB2 PAK2 CREBL2 ALOX15 EIF2D OLFM4 CSDE1 GTF2F1 IL18R1 PF4 RHOBTB1 TMEM185A IVNS1ABP CHMP4B XKR8 FOS PDGFA CD99 CSNK1A1L RPL22 MT-ND2 SLC7A5 LGALS3BP MAX LTBP1 BMP6 VSIG4 FLT1 RAB20 GET1 BTN2A2 KLHL9 NAB1 GGA1 MICA PPCDC MT1E RPL36A-HNRNPH2 EXO5 RBM15B CIZ1 MOAP1 C1QTNF12 BRF1

Column: 277_2023_5284_MOESM12_ESM.csv--rowname; 277_2023_5284_MOESM12_ESM.csv--geneId
Caption: different types of MPN. Significantly, we still obtained similar results using this analysis (Supplementary **6**)  The upregulated and downregulated genes in PV compared to ET. (CSV 236 kb)
Genes (725): RBMS2 PRC1 ERG ZWINT HMGB3 RHCE USP1 P2RY14 REXO5 CEP78 RAG2 ANKH RRM2 FRMD3 MS4A3 NCAPD2 MMP8 CYSLTR2 CIITA GAD1 BCORL1 HBB TCF19 TNS1 RLIM CKAP2L ST8SIA4 PPT2 TERT CST7 COBLL1 CTSG RAVER2 CLEC11A IL27 CENPK ARG1 ADGRE5 ADD2 SLFN13 LIN9 TTYH3 INCENP TNFRSF14 DAAM2 DYRK3 ACHE TXNDC5 MCM3 EBF1 OLR1 ALDH5A1 MGAM2 SLC6A12 MYOM2 CENPA NCS1 EXT1 UNG GYPC SV2A RCN1 SPIB HLA-DRB1 TMEM220 INSIG1 AURKB DLG3 ESPN GJB6 ACKR1 CBX2 AIF1L HIF1A SAMD3 CDCA8 WDCP CA2 ADGRG5 NDC1 COL17A1 AFF2 PLPPR3 SNX7 AURKA SFXN1 HLA-DPB1 PPP2R3B PARP3 SCIMP DIAPH3 TLCD4 NCAPD3 ETV7 TMEM92 GYPB NCAPG2 CKS1B MLC1 PLAAT4 TUBB SLIT2 PUDP BUB1 FZD6 FBXO6 DHFR B4GALNT3 BATF2 DOK6 POLE2 RNASE2 GFOD2 AMPD1 SLCO4C1 ACSF2 FAM111B CYTL1 UBA2 GFI1 MYBPC3 SGO1 CD320 UGT3A2 MSH6 KLF10 ERCC6L ALDH18A1 KIF22 SLC1A7 BCL2L15 TNFAIP2 DEPDC1 PRPS1 GYPA SERPINB10 TIPIN HMGB1 CENPI PIM3 NEURL1B DSCC1 SLC38A5 CCDC61 KIF18A IL15 MDC1 GPX7 IFIT1B GBP1 HTRA2 MCM5 EPB42 ARHGAP19 MAP3K7CL HP SFRP1 STOX2 YBX2 TGM2 PRSS57 UBE2L6 DUSP16 MAFB PCLAF DYNC2I2 RNASE3 FANCG SCN8A PDCD1LG2 ANKRD22 CLIC3 CYP4F2 RPS6KA2 PLEKHO1 NEGR1 AKR1C3 DYNLT5 CDHR5 DNTT ANKLE1 GALNT5 CCDC125 NSUN5 SMCO4 CEACAM6 IKZF2 GRINA SLC27A2 PCNA CAMP CLC IL6ST IRF1 ASPM AMMECR1 KIF2C FCGR1A EMID1 DDB2 SLC25A25 LGR4 KIF20B KCTD14 YEATS4 CDCA7L CYP4F3 B3GAT1 PIP5K1B MYT1 MND1 FAM47E-STBD1 PADI4 SPTBN1 HLTF DDR1 SLC40A1 ARRDC4 SLAIN1 ORM1 IL12RB1 KLF9 JPT2 PNRC2 INHBA CHI3L1 PFKFB3 BPI ICAM1 GBP2 AKAP12 FAM91A1 MT2A MSH2 PYCR3 CHIT1 CCNF OR6K3 SASS6 ORC1 FEM1A CENPO PACSIN1 U2AF1L4 STBD1 RETN FEN1 SLC67A1 KLF1 HBA1 AZU1 TSPAN5 CYYR1 SEPTIN4 FERMT1 SUZ12 TMEM106C ATP8B4 AHR UROD CKAP2 RNF182 PKP4 REC8 SMARCD3 CLCN7 KIF20A PGAM4 LAP3 PKDCC GGH SOWAHD HMMR APOL4 DLGAP5 ARHGEF39 RACGAP1 MCM10 C21orf58 IFITM3 GATA2 LIPE ZFPL1 DTL PRIM1 DNAH10 PIF1 CIT RAD51AP1 CDC25C ALOX5AP LPO FASTKD5 PKMYT1 SKA1 NUCKS1 CCNB2 HASPIN MCM2 ROM1 TAP1 NR1H3 NSD2 MYBL2 COXFA4L3 GBP4 SP4 UBE2C TRUB1 PKLR DMXL2 SLC67A2 KIFC2 CEBPE CCNE2 RORA HOXA1 MSRB3 SLAMF8 PCOLCE2 ARHGAP42 SCARF1 ACACB SREBF1 IGLL5 KIT OTOF CEACAM8 M1AP SCML1 SLC7A1 OCIAD2 SYNE2 CEP43 ANKRD36B BCL7A SOCS1 MACIR SPINK2 SLC12A2 MYB DCAF10 SPC24 ABCB1 KCNQ5 CD34 CLTCL1 AQP3 ESPL1 E2F8 FECH S100A12 PLK1 NUF2 BTLA LY6E TSPO2 MLNR PCGF5 E2F2 PER1 IDO1 PLEK2 MCM7 LGALS3BP RNF144A SLC14A1 CDC20 TMEM273 JCHAIN PLK3 PSME2 CD59 FAM169A NCAPH APMAP NFATC2 SIGLEC16 ATP2C2 STMN1 BACH2 DSN1 NECTIN2 RAD51 KIF24 TCN2 FBLN5 PIGA LIPC PGLYRP1 CDC25B HLA-DRA C9orf40 EXOC3L1 SECTM1 NUCB2 BLM IGLL1 ASF1A ARRDC3 HLA-DMB NAB2 SLC2A5 RGL4 HBQ1 AIM2 HMGB2 VPREB1 TMEM97 FLVCR2 RALGDS CDCA2 SIAE BAG3 SORBS1 CFB TFDP2 P2RY6 ELANE LRRN1 SACS MELK LBR TEDC2 SMIM10 SMC2 ORM2 TFF3 MARCHF3 STRBP SCN9A FGD2 IGF2BP3 F3 CALHM6 SUV39H1 TTK CENPS RASGEF1B TREML4 TNFSF14 OASL CDC42BPA TMOD1 TENM4 RAB20 HLA-DMA LIN7A MANSC1 ARHGAP11A ERAP2 POC1A RFLNB CLEC4C SKA3 OIP5 TMT1B SMIM24 IL40 TICRR NKG7 TNFAIP3 MTNAP1 NEIL3 KIF26A MAGED1 GINS2 PIMREG CCNA2 C2 ABCA13 PRKX FAM9B CENPP CENPE BIRC5 HEMGN BDH1 LXN CPXM1 CABLES1 H2AX SPC25 CTSE IL18BP CDKN1A ATP1B3 ANKS6 CDC42BPG SERPINB9 GCSH CTNNB1 OLFM4 KIF23 DEFA1B HLA-DPA1 PTTG1 TFAP4 CDKN2C TACSTD2 RHBDF2 TCN1 PRTN3 ACSL6 MGAM HBD FASLG RAD54L PRRT4 PDE4A DERL3 MOV10 OXCT1 CKS2 DOCK4 GTSE1 AGAP2 MVP SACK1D TENM1 CPNE2 TP53TG3C CCDC126 PRR5L PAQR9 THUMPD2 ADAM23 ZNF350 SERPING1 VPREB3 EMB CDK1 KIF4A MZB1 CENPQ MT1G NECTIN1 ARPP21 DTX1 CCDC34 CDC25A APOL3 MPO FANCE LCN2 HAPLN3 NEK2 KIFC1 GBP5 MSR1 FAM20A ZNF711 BEX1 ZBTB3 SPTBN2 CEP70 CHAC2 TDP1 ACTL6A SELENBP1 NDC80 SLC28A3 TFR2 CPA3 ART4 RFC4 MMP9 MINPP1 GLRX3 SLC49A3 SLAMF7 HMBS PNPLA1 ANLN UGCG DEFA4 IMMP1L CEACAM1 BSPRY MPND CENPH HIC1 CCNB1 RTN4R CDCP1 RRM1 NOS1AP ASF1B ALAD BBS7 BRD8 CD74 KCNE5 HS3ST5 TRAK2 RAB24 FOXM1 SFT2D2 PSMB9 CXCL10 HLA-A AEBP1 VAMP5 ITM2C STAR KIF11 CDCA3 PARPBP ABCB10 CENPF SPDL1 TRPV4 WDHD1 LMNB2 CRISP3 WEE1 PRDX2 CDCA7 TOP6BL RTL5 NCAPG TEX2 KIF14 CEP55 HIRIP3 KIF15 ISY1-RAB43 GCH1 CLU GPSM2 GMNN IQGAP3 RBM38 DEPDC1B TOP2A VPS9D1 S100P MAP7 ANO7 CNRIP1 GINS3 MKI67 SNX22 ANKRD18A WARS1 PLK4 TCAF1 RLIG1 CLEC18C TRIM10 ZMYND15 THBS4 CD40 MCM4 TP53TG3D HYAL3 VWDE CD274 TSPAN2 SH3PXD2B RAD54B CIP2A CDC45 UAP1 PRR29 CAMK2D PPOX UBE2T CLEC5A GYPE POLH PROM1 CCDC175 MCM6 MYOF CDKN3 STAT1 CFH NUSAP1 DDIT4 TUBG1 ACOD1 ZNF501 B2M SRC DUSP6 OR6N1 HMCN1 HTRA3 NINJ1 CRYBG2 NFKBIE SLC31A2 NTNG2 ADAMTSL4 MAD2L1 A4GALT TROAP APOL1 H1-0 APOL2 LTF TCF7L2 CDC6 B4GALT6 BMX RDH12 SEC14L4 BUB1B DNASE2 ADGRG1 SPNS2 HJURP TARM1 CCND2 FBXO5 TPX2 HBZ ENPP4 RAG1 BPGM CXCL5 PECR FANCI COL5A1
